Paper: PMC10776601 (part 33 of 47)
Source: Rummagene, which extracts columns of genes from supplementary tables. Genes are given as human symbols even where the study used another organism, and not in the table's order.

Column: 41598_2024_51427_MOESM2_ESM.xlsx-12_shMfn1_DMSO_Jensen_Enrichr-Unnamed_389
Caption: DMSO and shMfn1 TMZ cells, respectively, detected in three replicates per condition (Supplementary Dataset **S1**)  Supplementary Dataset S1
Genes (8): ATP6AP1, CA6, EPDR1, HSPA4, HSPA5, NRCAM, PMEL, UBA1

Column: 41598_2024_51427_MOESM2_ESM.xlsx-12_shMfn1_DMSO_Jensen_Enrichr-Unnamed_390
Caption: DMSO and shMfn1 TMZ cells, respectively, detected in three replicates per condition (Supplementary Dataset **S1**)  Supplementary Dataset S1
Genes (8): ATP6AP2, BLMH, FAM3C, HSPA4, IDH1, PCOLCE, VCP, YWHAG

Column: 41598_2024_51427_MOESM2_ESM.xlsx-12_shMfn1_DMSO_Jensen_Enrichr-Unnamed_391
Caption: DMSO and shMfn1 TMZ cells, respectively, detected in three replicates per condition (Supplementary Dataset **S1**)  Supplementary Dataset S1
Genes (8): DDX5, IDH1, KRT76, MSN, PDIA3, RPS3A, SAE1, YWHAH

Column: 41598_2024_51427_MOESM2_ESM.xlsx-12_shMfn1_DMSO_Jensen_Enrichr-Unnamed_392
Caption: DMSO and shMfn1 TMZ cells, respectively, detected in three replicates per condition (Supplementary Dataset **S1**)  Supplementary Dataset S1
Genes (8): APLP2, ATP6AP1, COPA, DSTN, MSN, PDIA6, SAFB, UBE2K

Column: 41598_2024_51427_MOESM2_ESM.xlsx-12_shMfn1_DMSO_Jensen_Enrichr-Unnamed_393
Caption: DMSO and shMfn1 TMZ cells, respectively, detected in three replicates per condition (Supplementary Dataset **S1**)  Supplementary Dataset S1
Genes (8): ADAM10, ATP6AP2, COPE, DSTN, EEF1A1, GGH, SFPQ, TSG101

Column: 41598_2024_51427_MOESM2_ESM.xlsx-12_shMfn1_DMSO_Jensen_Enrichr-Unnamed_394
Caption: DMSO and shMfn1 TMZ cells, respectively, detected in three replicates per condition (Supplementary Dataset **S1**)  Supplementary Dataset S1
Genes (8): DCT, EPDR1, GALK1, GGH, HSPA2, PROCR, PSMD11, RPS3A

Column: 41598_2024_51427_MOESM2_ESM.xlsx-12_shMfn1_DMSO_Jensen_Enrichr-Unnamed_395
Caption: DMSO and shMfn1 TMZ cells, respectively, detected in three replicates per condition (Supplementary Dataset **S1**)  Supplementary Dataset S1
Genes (8): CHMP4B, EEF1D, HSPA2, PCOLCE, PSMD14, SAFB, TBCA, YWHAE

Column: 41598_2024_51427_MOESM2_ESM.xlsx-12_shMfn1_DMSO_Jensen_Enrichr-Unnamed_396
Caption: DMSO and shMfn1 TMZ cells, respectively, detected in three replicates per condition (Supplementary Dataset **S1**)  Supplementary Dataset S1
Genes (8): EIF2S1, KRT76, LGALS3BP, MASP1, OTUB1, PSMD13, SFPQ, TBCA

Column: 41598_2024_51427_MOESM2_ESM.xlsx-12_shMfn1_DMSO_Jensen_Enrichr-Unnamed_397
Caption: DMSO and shMfn1 TMZ cells, respectively, detected in three replicates per condition (Supplementary Dataset **S1**)  Supplementary Dataset S1
Genes (8): DCT, EIF2S1, FBLN1, IGF2R, PDIA6, PPIB, PRKCSH, USP14

Column: 41598_2024_51427_MOESM2_ESM.xlsx-12_shMfn1_DMSO_Jensen_Enrichr-Unnamed_398
Caption: DMSO and shMfn1 TMZ cells, respectively, detected in three replicates per condition (Supplementary Dataset **S1**)  Supplementary Dataset S1
Genes (8): EEF1A1, EEF1D, IGF2R, NID1, PDXK, PPIA, QDPR, YWHAB

Column: 41598_2024_51427_MOESM2_ESM.xlsx-12_shMfn1_DMSO_Jensen_Enrichr-Unnamed_399
Caption: DMSO and shMfn1 TMZ cells, respectively, detected in three replicates per condition (Supplementary Dataset **S1**)  Supplementary Dataset S1
Genes (8): LAMA4, LAMC1, MAN2B2, NDRG1, OTUB1, PROCR, QDPR, VCL

Column: 41598_2024_51427_MOESM2_ESM.xlsx-12_shMfn1_DMSO_Jensen_Enrichr-Unnamed_400
Caption: DMSO and shMfn1 TMZ cells, respectively, detected in three replicates per condition (Supplementary Dataset **S1**)  Supplementary Dataset S1
Genes (8): CHMP4B, CRMP1, FBLN5, GNB1, MAN2B2, PPIC, USP14, YBX1

Column: 41598_2024_51427_MOESM2_ESM.xlsx-12_shMfn1_DMSO_Jensen_Enrichr-Unnamed_401
Caption: DMSO and shMfn1 TMZ cells, respectively, detected in three replicates per condition (Supplementary Dataset **S1**)  Supplementary Dataset S1
Genes (7): GNB1, LMNB1, MASP1, PDXK, SDCBP, SLC3A2, UBE2N

Column: 41598_2024_51427_MOESM2_ESM.xlsx-12_shMfn1_DMSO_Jensen_Enrichr-Unnamed_402
Caption: DMSO and shMfn1 TMZ cells, respectively, detected in three replicates per condition (Supplementary Dataset **S1**)  Supplementary Dataset S1
Genes (8): ATP6V1A, DPP7, GNAS, HSPD1, LAMA4, PPIB, RBM3, UBE2N

Column: 41598_2024_51427_MOESM2_ESM.xlsx-12_shMfn1_DMSO_Jensen_Enrichr-Unnamed_403
Caption: DMSO and shMfn1 TMZ cells, respectively, detected in three replicates per condition (Supplementary Dataset **S1**)  Supplementary Dataset S1
Genes (8): CAND1, CRMP1, GNAS, LASP1, MAN2A1, MAN2B1, PPIA, VCP

Column: 41598_2024_51427_MOESM2_ESM.xlsx-12_shMfn1_DMSO_Jensen_Enrichr-Unnamed_404
Caption: DMSO and shMfn1 TMZ cells, respectively, detected in three replicates per condition (Supplementary Dataset **S1**)  Supplementary Dataset S1
Genes (8): CA6, DDX5, HSPA8, MAN2B1, MAT2A, SLC3A2, UBA1, VCL

Column: 41598_2024_51427_MOESM2_ESM.xlsx-12_shMfn1_DMSO_Jensen_Enrichr-Unnamed_405
Caption: DMSO and shMfn1 TMZ cells, respectively, detected in three replicates per condition (Supplementary Dataset **S1**)  Supplementary Dataset S1
Genes (8): BLMH, COPA, GUSB, HSPA5, HSPD1, MAPK1, PPIC, UBA1

Column: 41598_2024_51427_MOESM2_ESM.xlsx-12_shMfn1_DMSO_Jensen_Enrichr-Unnamed_406
Caption: DMSO and shMfn1 TMZ cells, respectively, detected in three replicates per condition (Supplementary Dataset **S1**)  Supplementary Dataset S1
Genes (7): BLMH, BPNT1, CAND1, HSPA4, TSG101, UBE2K, YWHAG

Column: 41598_2024_51427_MOESM2_ESM.xlsx-12_shMfn1_DMSO_Jensen_Enrichr-Unnamed_407
Caption: DMSO and shMfn1 TMZ cells, respectively, detected in three replicates per condition (Supplementary Dataset **S1**)  Supplementary Dataset S1
Genes (8): ATP6V1A, BUB3, GALK1, IDH1, MAT2A, PSMD11, UBE2K, YWHAH

Column: 41598_2024_51427_MOESM2_ESM.xlsx-12_shMfn1_DMSO_Jensen_Enrichr-Unnamed_408
Caption: DMSO and shMfn1 TMZ cells, respectively, detected in three replicates per condition (Supplementary Dataset **S1**)  Supplementary Dataset S1
Genes (8): ATP6AP1, GALK1, MAPK1, MSN, PMEL, PSMD14, RRM1, YWHAE

Column: 41598_2024_51427_MOESM2_ESM.xlsx-12_shMfn1_DMSO_Jensen_Enrichr-Unnamed_409
Caption: DMSO and shMfn1 TMZ cells, respectively, detected in three replicates per condition (Supplementary Dataset **S1**)  Supplementary Dataset S1
Genes (8): ATP6AP2, BPNT1, DSTN, LGALS3BP, PSMD13, RRM2, VCP, YWHAE

Column: 41598_2024_51427_MOESM2_ESM.xlsx-12_shMfn1_DMSO_Jensen_Enrichr-Unnamed_410
Caption: DMSO and shMfn1 TMZ cells, respectively, detected in three replicates per condition (Supplementary Dataset **S1**)  Supplementary Dataset S1
Genes (8): BUB3, DDX5, FBLN1, GGH, LAMB2, LGALS3BP, RPS3A, YWHAB

Column: 41598_2024_51427_MOESM2_ESM.xlsx-12_shMfn1_DMSO_Jensen_Enrichr-Unnamed_411
Caption: DMSO and shMfn1 TMZ cells, respectively, detected in three replicates per condition (Supplementary Dataset **S1**)  Supplementary Dataset S1
Genes (8): COPA, DBI, HSPA2, NID1, RRM1, SAFB, SGTA, YWHAB

Column: 41598_2024_51427_MOESM2_ESM.xlsx-12_shMfn1_DMSO_Jensen_Enrichr-Unnamed_412
Caption: DMSO and shMfn1 TMZ cells, respectively, detected in three replicates per condition (Supplementary Dataset **S1**)  Supplementary Dataset S1
Genes (8): DBI, LAMC1, NDRG1, PDAP1, RRM2, SFPQ, TBCA, TSG101

Column: 41598_2024_51427_MOESM2_ESM.xlsx-12_shMfn1_DMSO_Jensen_Enrichr-Unnamed_413
Caption: DMSO and shMfn1 TMZ cells, respectively, detected in three replicates per condition (Supplementary Dataset **S1**)  Supplementary Dataset S1
Genes (8): DCT, EIF2S1, FBLN5, LAMB1, LAMB2, LAMC1, PSMD11, YBX1

Column: 41598_2024_51427_MOESM2_ESM.xlsx-12_shMfn1_DMSO_Jensen_Enrichr-Unnamed_414
Caption: DMSO and shMfn1 TMZ cells, respectively, detected in three replicates per condition (Supplementary Dataset **S1**)  Supplementary Dataset S1
Genes (8): EEF1D, IGF2R, PSMD14, SDCBP, SGSH, SGTA, SOD1, YBX1

Column: 41598_2024_51427_MOESM2_ESM.xlsx-12_shMfn1_DMSO_Jensen_Enrichr-Unnamed_415
Caption: DMSO and shMfn1 TMZ cells, respectively, detected in three replicates per condition (Supplementary Dataset **S1**)  Supplementary Dataset S1
Genes (8): ATP6V1B2, DPP7, GALNS, PDAP1, PSMD13, QDPR, RPS4X, SGSH

Column: 41598_2024_51427_MOESM2_ESM.xlsx-12_shMfn1_DMSO_Jensen_Enrichr-Unnamed_416
Caption: DMSO and shMfn1 TMZ cells, respectively, detected in three replicates per condition (Supplementary Dataset **S1**)  Supplementary Dataset S1
Genes (8): FBLN1, LAMB1, LASP1, MAN2A1, MAN2B2, OTUB1, RPS4X, XPNPEP1

Column: 41598_2024_51427_MOESM2_ESM.xlsx-12_shMfn1_DMSO_Jensen_Enrichr-Unnamed_417
Caption: DMSO and shMfn1 TMZ cells, respectively, detected in three replicates per condition (Supplementary Dataset **S1**)  Supplementary Dataset S1
Genes (8): CA6, GNB1, HSPA8, LASP1, NID1, SOD1, USP14, VIM

Column: 41598_2024_51427_MOESM2_ESM.xlsx-12_shMfn1_DMSO_Jensen_Enrichr-Unnamed_418
Caption: DMSO and shMfn1 TMZ cells, respectively, detected in three replicates per condition (Supplementary Dataset **S1**)  Supplementary Dataset S1
Genes (8): CA6, GALNS, GUSB, HSPA5, NDRG1, PDXK, SUGT1, UBE2N

Column: 41598_2024_51427_MOESM2_ESM.xlsx-12_shMfn1_DMSO_Jensen_Enrichr-Unnamed_419
Caption: DMSO and shMfn1 TMZ cells, respectively, detected in three replicates per condition (Supplementary Dataset **S1**)  Supplementary Dataset S1
Genes (7): FBLN5, GNAS, GUSB, HSPA4, LAMA4, XPNPEP1, YWHAG

Column: 41598_2024_51427_MOESM2_ESM.xlsx-12_shMfn1_DMSO_Jensen_Enrichr-Unnamed_420
Caption: DMSO and shMfn1 TMZ cells, respectively, detected in three replicates per condition (Supplementary Dataset **S1**)  Supplementary Dataset S1
Genes (7): CRMP1, IDH1, MAN2B1, SDCBP, VIM, YWHAG, YWHAH

Column: 41598_2024_51427_MOESM2_ESM.xlsx-12_shMfn1_DMSO_Jensen_Enrichr-Unnamed_421
Caption: DMSO and shMfn1 TMZ cells, respectively, detected in three replicates per condition (Supplementary Dataset **S1**)  Supplementary Dataset S1
Genes (7): ATP6AP1, DPP7, MSN, SLC3A2, SUGT1, UBA1, YWHAH

Column: 41598_2024_51427_MOESM2_ESM.xlsx-12_shMfn1_DMSO_Jensen_Enrichr-Unnamed_422
Caption: DMSO and shMfn1 TMZ cells, respectively, detected in three replicates per condition (Supplementary Dataset **S1**)  Supplementary Dataset S1
Genes (6): ATP6AP1, ATP6AP2, BLMH, DSTN, HSPD1, MAN2A1

Column: 41598_2024_51427_MOESM2_ESM.xlsx-12_shMfn1_DMSO_Jensen_Enrichr-Unnamed_423
Caption: DMSO and shMfn1 TMZ cells, respectively, detected in three replicates per condition (Supplementary Dataset **S1**)  Supplementary Dataset S1
Genes (6): ATP6AP2, CAND1, GGH, HSPA8, PLAUR, UBE2K

Column: 41598_2024_51427_MOESM2_ESM.xlsx-12_shMfn1_DMSO_Jensen_Enrichr-Unnamed_424
Caption: DMSO and shMfn1 TMZ cells, respectively, detected in three replicates per condition (Supplementary Dataset **S1**)  Supplementary Dataset S1
Genes (6): COPE, HSPA2, HSPA5, MAT2A, PLAUR, RPS3A

Column: 41598_2024_51427_MOESM2_ESM.xlsx-12_shMfn1_DMSO_Jensen_Enrichr-Unnamed_425
Caption: DMSO and shMfn1 TMZ cells, respectively, detected in three replicates per condition (Supplementary Dataset **S1**)  Supplementary Dataset S1
Genes (6): GALK1, HSPA4, MAPK1, RPS3A, TBCA, YWHAZ

Column: 41598_2024_51427_MOESM2_ESM.xlsx-12_shMfn1_DMSO_Jensen_Enrichr-Unnamed_426
Caption: DMSO and shMfn1 TMZ cells, respectively, detected in three replicates per condition (Supplementary Dataset **S1**)  Supplementary Dataset S1
Genes (6): BPNT1, EEF1G, EIF2S1, IDH1, YWHAE, YWHAZ

Column: 41598_2024_51427_MOESM2_ESM.xlsx-12_shMfn1_DMSO_Jensen_Enrichr-Unnamed_427
Caption: DMSO and shMfn1 TMZ cells, respectively, detected in three replicates per condition (Supplementary Dataset **S1**)  Supplementary Dataset S1
Genes (6): ATP6V1B2, BUB3, EEF1G, IGF2R, LGALS3BP, MSN

Column: 41598_2024_51427_MOESM2_ESM.xlsx-12_shMfn1_DMSO_Jensen_Enrichr-Unnamed_428
Caption: DMSO and shMfn1 TMZ cells, respectively, detected in three replicates per condition (Supplementary Dataset **S1**)  Supplementary Dataset S1
Genes (6): ATP6V1B2, CHMP3, DSTN, QDPR, RRM1, YWHAB

Column: 41598_2024_51427_MOESM2_ESM.xlsx-12_shMfn1_DMSO_Jensen_Enrichr-Unnamed_429
Caption: DMSO and shMfn1 TMZ cells, respectively, detected in three replicates per condition (Supplementary Dataset **S1**)  Supplementary Dataset S1
Genes (6): BLVRA, CHMP3, DBI, GGH, MAN2B2, RRM2

Column: 41598_2024_51427_MOESM2_ESM.xlsx-12_shMfn1_DMSO_Jensen_Enrichr-Unnamed_430
Caption: DMSO and shMfn1 TMZ cells, respectively, detected in three replicates per condition (Supplementary Dataset **S1**)  Supplementary Dataset S1
Genes (6): BLVRA, GNB1, HSPA2, LAMB2, LAMC1, OTUB1

Column: 41598_2024_51427_MOESM2_ESM.xlsx-12_shMfn1_DMSO_Jensen_Enrichr-Unnamed_431
Caption: DMSO and shMfn1 TMZ cells, respectively, detected in three replicates per condition (Supplementary Dataset **S1**)  Supplementary Dataset S1
Genes (6): OTUB1, SGTA, TBCA, UBE2N, USP14, YBX1

Column: 41598_2024_51427_MOESM2_ESM.xlsx-12_shMfn1_DMSO_Jensen_Enrichr-Unnamed_432
Caption: DMSO and shMfn1 TMZ cells, respectively, detected in three replicates per condition (Supplementary Dataset **S1**)  Supplementary Dataset S1
Genes (6): EIF2S1, GNAS, PDAP1, PDXK, SGSH, USP14

Column: 41598_2024_51427_MOESM2_ESM.xlsx-12_shMfn1_DMSO_Jensen_Enrichr-Unnamed_433
Caption: DMSO and shMfn1 TMZ cells, respectively, detected in three replicates per condition (Supplementary Dataset **S1**)  Supplementary Dataset S1
Genes (6): IGF2R, LAMA4, LAMB1, MAN2B1, PDXK, RPS4X

Column: 41598_2024_51427_MOESM2_ESM.xlsx-12_shMfn1_DMSO_Jensen_Enrichr-Unnamed_434
Caption: DMSO and shMfn1 TMZ cells, respectively, detected in three replicates per condition (Supplementary Dataset **S1**)  Supplementary Dataset S1
Genes (6): LAMA4, LASP1, QDPR, SLC3A2, SOD1, UBA1

Column: 41598_2024_51427_MOESM2_ESM.xlsx-12_shMfn1_DMSO_Jensen_Enrichr-Unnamed_435
Caption: DMSO and shMfn1 TMZ cells, respectively, detected in three replicates per condition (Supplementary Dataset **S1**)  Supplementary Dataset S1
Genes (6): ATP1A1, BLMH, CA6, GALNS, MAN2B2, SLC3A2

Column: 41598_2024_51427_MOESM2_ESM.xlsx-12_shMfn1_DMSO_Jensen_Enrichr-Unnamed_436
Caption: DMSO and shMfn1 TMZ cells, respectively, detected in three replicates per condition (Supplementary Dataset **S1**)  Supplementary Dataset S1
Genes (6): ATP1A1, GNB1, GUSB, HSPD1, UBE2K, XPNPEP1

Column: 41598_2024_51427_MOESM2_ESM.xlsx-12_shMfn1_DMSO_Jensen_Enrichr-Unnamed_437
Caption: DMSO and shMfn1 TMZ cells, respectively, detected in three replicates per condition (Supplementary Dataset **S1**)  Supplementary Dataset S1
Genes (6): CAND1, GALK1, HSPD1, UBE2N, VIM, YWHAG

Column: 41598_2024_51427_MOESM2_ESM.xlsx-12_shMfn1_DMSO_Jensen_Enrichr-Unnamed_438
Caption: DMSO and shMfn1 TMZ cells, respectively, detected in three replicates per condition (Supplementary Dataset **S1**)  Supplementary Dataset S1
Genes (6): CAND1, GNAS, SUGT1, UGP2, YWHAE, YWHAH

Column: 41598_2024_51427_MOESM2_ESM.xlsx-12_shMfn1_DMSO_Jensen_Enrichr-Unnamed_439
Caption: DMSO and shMfn1 TMZ cells, respectively, detected in three replicates per condition (Supplementary Dataset **S1**)  Supplementary Dataset S1
Genes (5): ATP6AP1, LGALS3BP, MAN2B1, MAPK1, UGP2

Column: 41598_2024_51427_MOESM2_ESM.xlsx-12_shMfn1_DMSO_Jensen_Enrichr-Unnamed_440
Caption: DMSO and shMfn1 TMZ cells, respectively, detected in three replicates per condition (Supplementary Dataset **S1**)  Supplementary Dataset S1
Genes (5): ATP6AP2, BPNT1, MAPK1, UBA1, YWHAB

Column: 41598_2024_51427_MOESM2_ESM.xlsx-12_shMfn1_DMSO_Jensen_Enrichr-Unnamed_441
Caption: DMSO and shMfn1 TMZ cells, respectively, detected in three replicates per condition (Supplementary Dataset **S1**)  Supplementary Dataset S1
Genes (5): BLMH, BPNT1, HMGB2, PLAUR, RRM1

Column: 41598_2024_51427_MOESM2_ESM.xlsx-12_shMfn1_DMSO_Jensen_Enrichr-Unnamed_442
Caption: DMSO and shMfn1 TMZ cells, respectively, detected in three replicates per condition (Supplementary Dataset **S1**)  Supplementary Dataset S1
Genes (5): DBI, LAMB2, RPS3A, RRM1, UBE2K

Column: 41598_2024_51427_MOESM2_ESM.xlsx-12_shMfn1_DMSO_Jensen_Enrichr-Unnamed_443
Caption: DMSO and shMfn1 TMZ cells, respectively, detected in three replicates per condition (Supplementary Dataset **S1**)  Supplementary Dataset S1
Genes (5): GALK1, HMGB1, LAMB1, LAMB2, YWHAZ

Column: 41598_2024_51427_MOESM2_ESM.xlsx-12_shMfn1_DMSO_Jensen_Enrichr-Unnamed_444
Caption: DMSO and shMfn1 TMZ cells, respectively, detected in three replicates per condition (Supplementary Dataset **S1**)  Supplementary Dataset S1
Genes (5): EEF1G, HSPE1, LAMB1, LAMC1, YWHAE

Column: 41598_2024_51427_MOESM2_ESM.xlsx-12_shMfn1_DMSO_Jensen_Enrichr-Unnamed_445
Caption: DMSO and shMfn1 TMZ cells, respectively, detected in three replicates per condition (Supplementary Dataset **S1**)  Supplementary Dataset S1
Genes (5): DCT, HSPE1, LGALS3BP, SGSH, SOD1

Column: 41598_2024_51427_MOESM2_ESM.xlsx-12_shMfn1_DMSO_Jensen_Enrichr-Unnamed_446
Caption: DMSO and shMfn1 TMZ cells, respectively, detected in three replicates per condition (Supplementary Dataset **S1**)  Supplementary Dataset S1
Genes (5): ATP6V1B2, GALNS, RPS4X, SOD1, YWHAB

Column: 41598_2024_51427_MOESM2_ESM.xlsx-12_shMfn1_DMSO_Jensen_Enrichr-Unnamed_447
Caption: DMSO and shMfn1 TMZ cells, respectively, detected in three replicates per condition (Supplementary Dataset **S1**)  Supplementary Dataset S1
Genes (5): CHMP3, GALNS, GNPDA1, HMGB2, LASP1

Column: 41598_2024_51427_MOESM2_ESM.xlsx-12_shMfn1_DMSO_Jensen_Enrichr-Unnamed_448
Caption: DMSO and shMfn1 TMZ cells, respectively, detected in three replicates per condition (Supplementary Dataset **S1**)  Supplementary Dataset S1
Genes (5): ACTC1, BLVRA, CA6, DBI, GNPDA1

Column: 41598_2024_51427_MOESM2_ESM.xlsx-12_shMfn1_DMSO_Jensen_Enrichr-Unnamed_449
Caption: DMSO and shMfn1 TMZ cells, respectively, detected in three replicates per condition (Supplementary Dataset **S1**)  Supplementary Dataset S1
Genes (5): ACTC1, GUSB, HMGB1, OTUB1, XPNPEP1

Column: 41598_2024_51427_MOESM2_ESM.xlsx-12_shMfn1_DMSO_Jensen_Enrichr-Unnamed_450
Caption: DMSO and shMfn1 TMZ cells, respectively, detected in three replicates per condition (Supplementary Dataset **S1**)  Supplementary Dataset S1
Genes (5): LAMC1, USP14, VIM, XPNPEP1, YWHAG

Column: 41598_2024_51427_MOESM2_ESM.xlsx-12_shMfn1_DMSO_Jensen_Enrichr-Unnamed_451
Caption: DMSO and shMfn1 TMZ cells, respectively, detected in three replicates per condition (Supplementary Dataset **S1**)  Supplementary Dataset S1
Genes (5): PDXK, RAN, VIM, YBX1, YWHAH

Column: 41598_2024_51427_MOESM2_ESM.xlsx-16_shMfn1_TMZ_Jensen_Enrichr-Genes
Caption: DMSO and shMfn1 TMZ cells, respectively, detected in three replicates per condition (Supplementary Dataset **S1**)  Supplementary Dataset S1
Genes (473): ABCF1, ACLY, ACTL6A, ACTN1, ACTR1A, ACTR2, ACTR3, ADAMTS1, ADRM1, ADSL, AHCY, AHNAK, AIFM1, AIMP1, AKR1B1, AKR1B10, ALB, ALDH2, ANGPT2, ANP32A, ANXA1, ANXA2, ANXA4, ANXA5, AP1G1, AP2A1, AP2S1, APEH, APEX1, APOE, APP, ARF1, ARHGAP1, ARHGDIA, ARL3, ARPC1A, ARSA, ASAH1, ATIC, ATP1B3, ATP5MF, ATP5PO, ATP6V0D1, ATP6V1A, ATP6V1H, ATXN2L, B2M, BAG6, BAX, BIN1, BMP1, BUB3, C2, CA6, CADM1, CALD1, CALR, CALU, CANT1, CANX, CAP1, CAPN2, CAPZB, CASP3, CASP8, CBR1, CBX1, CBX3, CCL5, CCT3, CCT6A, CDC42, CDH2, CDK2, CDV3, CKM, CLIC4, CLTB, CLTC, CMPK1, CNDP2, CNN2, CNTFR, COL1A1, COL5A1, COPA, COPB1, COPB2, COPS3, COPS4, COPS5, CS, CSF1, CST3, CSTB, CTNNA1, CTNNB1, CTSA, CTSB, CTTN, CUL1, CUL4A, CUL4B, CUTA, CXCL10, CYB5A, CYB5R3, CYCS, CYFIP1, DAG1, DAZAP1, DBNL, DCT, DCTN1, DCTN2, DCXR, DDB1, DDX1, DDX17, DDX39B, DDX6, DHX9, DLD, DNAJA1, DNAJB11, DNM1, DNM2, DPP7, DUSP3, DUT, DYNC1H1, DYNC1I2, DYNC1LI1, DYNLRB1, ECM1, EEF1A1, EFTUD2, EHD1, EHD3, EIF3A, EIF3L, EIF3M, EIF4A1, EIF4A2, EIF4E, EIF5A, EIF5B, EIF6, ENAH, ENO1, ENO2, EPHX1, ERC1, EWSR1, EZR, FABP5, FASN, FBXO2, FDPS, FH, FIS1, FKBP1A, FKBP4, FLII, FLNA, FLNB, FN1, FUS, GALC, GANAB, GLB1, GLO1, GLRX3, GM2A, GMFB, GNAS, GNB1, GOT1, GPI, GPNMB, GRN, GSN, GSR, GSTM1, GSTM2, GSTO1, GUSB, H3-3A, H4C1, HADHB, HDAC2, HEXA, HEXB, HGS, HIBADH, HINT1, HMGB1, HMOX1, HNRNPL, HNRNPU, HPRT1, HSP90AA1, HSP90AB1, HSPA2, HSPA4, HSPA8, HSPA9, HSPD1, HSPG2, HYAL1, IDH1, IDI1, IFI30, IFNAR2, IGFBP4, IGSF8, ILF3, IQGAP1, ITGB1, KARS1, KIF5B, KRT7, L1CAM, LAMA5, LAMB2, LAMP1, LAMP2, LAP3, LCP1, LDHA, LDHB, LDLR, LGALS1, LGALS3, LGALS3BP, LIMA1, LMNA, LPP, LXN, MAN2A1, MAN2B1, MANBA, MAP1B, MAP2K1, MAP4, MAPK3, MAPK9, MAPRE1, MARCKS, MARCKSL1, MCM2, MCM3, MCM7, MET, MFGE8, MLANA, MOB1A, MSN, MTAP, MTPN, MYH7B, MYH9, MYL6, NAA15, NAA25, NAGLU, NAPA, NCKAP1, NES, NIF3L1, NME1, NONO, NPEPPS, NPLOC4, NPM1, NQO2, NRAS, NRDC, NRP2, NSF, NSFL1C, NUCB1, NUCLEOLIN, NUDC, NUDT21, NUP93, OAT, P4HB, PABPC1, PARK7, PCNA, PDCD6, PDCD6IP, PDIA3, PDLIM1, PDXK, PEBP1, PFKM, PGK2, PGM2, PHGDH, PLAU, PLEC, PLOD3, PMEL, POSTN, PPM1F, PPP1CA, PPP1CB, PPP1R7, PPP2CA, PPP2R2A, PPP3CA, PPP5C, PRDX2, PRDX3, PRDX5, PREP, PRKAR1A, PRKCSH, PRMT1, PROCR, PROS1, PRPF19, PRPS2, PRSS1, PSAP, PSMA5, PSMA6, PSMA7, PSMB4, PSMB5, PSMB6, PSMC5, PSMC6, PSMD11, PSMD12, PSMD14, PSMD4, PSMD6, PSMD8, PSME3, PTBP1, PTGES3, PTPN11, PURA, PURB, QDPR, QSOX1, RAB10, RAB1A, RAB1B, RAB5C, RAB7A, RAC1, RAD23B, RANBP1, RAP1B, RAP2B, RBBP4, RBM8A, RDX, RHOA, RNH1, RPL3, RPL30, RPL4, RPL5, RPLP1, RPS14, RPS16, RPS26, RPS27L, RPS3, RPS4X, RPS5, RPS7, RPS9, RRM2, RUVBL1, RUVBL2, S100A10, SAE1, SDC4, SDCBP, SDF4, SDHA, SELENBP1, SERPINB6, SERPINE2, SET, SF3A1, SF3B2, SF3B3, SF3B4, SFN, SFPQ, SGTA, SHMT1, SHMT2, SIL1, SIRPA, SKP1, SLC25A4, SMPD1, SNCA, SND1, SNRPA, SNRPD2, SNRPE, SNRPN, SNX1, SNX3, SNX5, SOD1, SORT1, SPARC, SPP1, SPTBN1, SPTBN4, SRI, SRRT, SRSF1, SSBP1, STIP1, STRAP, STUB1, STX12, STX7, SYNCRIP, SYNGR1, TCEA1, TCN2, TCP1, TES, TF, TFRC, TIMP1, TPD52, TPI1, TPM1, TPM3, TPM4, TRAPPC3, TRIM28, TRNT1, TUBA1C, TXN, TXNDC9, TYRP1, U2AF2, UBE2L3, UBE2N, UBE2V2, UCHL1, UGGT1, UGP2, USP14, VAPA, VAT1, VCL, VCP, VDAC1, VIM, VPS29, VPS4A, XPNPEP1, XPO1, XRCC5, YARS1, YBX1, YWHAB, YWHAE

Column: 41598_2024_51427_MOESM2_ESM.xlsx-16_shMfn1_TMZ_Jensen_Enrichr-Unnamed_9
Caption: DMSO and shMfn1 TMZ cells, respectively, detected in three replicates per condition (Supplementary Dataset **S1**)  Supplementary Dataset S1
Genes (557): AAK1, ABI1, ACLY, ACO1, ACOT7, ACTL6A, ACTN1, ACTN4, ACTR1B, ACTR2, ADAMTS1, ADH7, ADSL, AGRN, AHCY, AHNAK, AIFM1, AIMP1, AIMP2, AK2, AKR1B1, ALB, ALDH2, ALDOA, ANGPT2, ANP32A, ANXA1, ANXA2, AP1B1, AP1G1, AP2A1, AP2B1, AP2S1, APEH, APLP2, APOE, APP, APRT, ARF1, ARHGDIA, ARL3, ARPC1A, ARSA, ASAH1, ATIC, ATOX1, ATP1A1, ATP1B3, ATP5MF, ATP5PO, ATP6AP1, ATP6V0D1, ATP6V1A, B2M, BAG6, BIN1, BMP1, BZW2, C1QBP, CA6, CACYBP, CADM1, CALD1, CALR, CANT1, CANX, CAPG, CAPN2, CAPZA1, CAPZB, CASP3, CASP8, CBR1, CBX1, CBX3, CCL5, CCT2, CCT3, CCT6A, CD109, CD81, CD9, CDC42, CDH2, CDK2, CDV3, CFL1, CKAP5, CKM, CLIC1, CLIC4, CLSTN1, CLTB, CLTC, CNBP, CNN3, CNTFR, COL5A1, COPA, COPB1, COPB2, COPS2, COPS3, COPS5, COPZ1, CPE, CRIP2, CSAD, CSF1, CST3, CST6, CSTB, CTNNA1, CTNNB1, CTSA, CTSB, CTSD, CTSZ, CTTN, CUL1, CUL4A, CXCL1, CXCL10, CYB5A, CYFIP1, DAG1, DAZAP1, DBNL, DCT, DCTN1, DCTN2, DCTN3, DCXR, DDB1, DDX17, DDX39A, DDX5, DDX6, DHX9, DKK3, DLD, DNAJA1, DNAJB11, DNM1L, DNM2, DNPEP, DPP3, DPYSL2, DPYSL3, DUSP3, DUT, DYNC1H1, DYNC1I2, DYNC1LI1, DYNLL1, DYNLRB1, ECI1, ECM1, EEF1A1, EEF1A2, EEF1G, EEF2, EHD1, EHD3, EIF2S1, EIF3A, EIF3E, EIF3H, EIF3I, EIF3L, EIF4A1, EIF4A2, EIF4E, EIF4G1, EIF5, EIF5B, EIF6, ELAVL1, ENO1, ENO2, ERC1, ETF1, ETFA, ETFB, EWSR1, EZR, FASN, FBLN1, FDPS, FH, FIS1, FKBP1A, FKBP4, FLII, FLNA, FLNC, FUS, GALC, GANAB, GAPDH, GDI1, GDI2, GLB1, GLG1, GLO1, GLRX3, GMFB, GMPS, GNAS, GNB1, GNS, GOT1, GPC1, GPD1, GPI, GPNMB, GPS1, GRB2, GRN, GSN, GSPT1, GSR, GSTM1, GSTM2, GSTO1, GSTP1, GUSB, H3-3A, H4C1, HADHB, HDAC2, HEXA, HGS, HIBADH, HINT1, HK1, HK2, HMGB2, HMOX1, HNRNPA1, HNRNPA3, HNRNPF, HNRNPH1, HNRNPK, HNRNPU, HPRT1, HSD17B4, HSP90AA1, HSP90AB1, HSP90B1, HSPA1L, HSPA2, HSPA4, HSPA8, HSPA9, HSPD1, HSPE1, HSPG2, HYOU1, IDE, IDI1, IFNAR2, IGF2R, IGFBP4, IGSF8, ILF3, ITGB1, ITPA, KARS1, KCTD12, KIF5B, KLC1, KPNA2, KPNB1, KRT7, KRT76, L1CAM, LAMA5, LAMB2, LAMP1, LAMP2, LAP3, LDHA, LDLR, LGALS3, LGALS3BP, LIF, LIMA1, LIPA, LMAN2, LMNA, LMNB1, LPP, LRRFIP1, LXN, MAD2L1, MAGOH, MAN2B1, MANBA, MAP1B, MAP2K1, MAP4, MAPK1, MAPK3, MAPRE1, MARCKS, MARCKSL1, MAT2A, MCAM, MCM3, MCM4, MCM7, MDH1, MDH2, MET, MIF, MLANA, MPRIP, MRI1, MSN, MTAP, MTPN, MYH10, MYH7B, MYH9, MYL6, NAA15, NAGA, NAGLU, NAMPT, NAP1L1, NAPA, NCKAP1, NCSTN, NES, NMT1, NONO, NPC2, NPLOC4, NPM1, NRAS, NRCAM, NRDC, NRP2, NUCB1, NUCLEOLIN, NUDC, NUDT21, NUP93, OAT, OLA1, PABPC1, PAFAH1B1, PARK7, PCNA, PDCD6, PDCD6IP, PDXK, PEPD, PFKL, PFKM, PFN1, PGK1, PHGDH, PIN1, PKM, PLAU, PLBD2, PLEC, PLOD2, PLOD3, PLS1, PMEL, PNP, POSTN, PPA1, PPIA, PPP1CA, PPP1CB, PPP1R7, PPP2R1A, PPP3CA, PRCP, PRDX1, PRDX2, PRDX4, PRDX5, PRKAR1A, PRKCSH, PRMT1, PROS1, PRPF19, PRSS1, PSMA3, PSMA5, PSMA6, PSMC3, PSMC5, PSMC6, PSMD1, PSMD11, PSMD12, PSMD14, PSMD4, PSMD7, PSMD8, PTBP1, PTPN11, PTS, PURA, PURB, PYGB, QDPR, RAB10, RAB1A, RAB1B, RAB5C, RAB7A, RAC1, RAD23B, RAN, RANGAP1, RAP1B, RAP2B, RBBP4, RBBP7, RBM8A, RCC2, RCN1, RDX, RHOA, RNH1, ROCK2, RPL10, RPL12, RPL15, RPL3, RPL30, RPL34, RPL4, RPL5, RPLP1, RPS14, RPS19, RPS2, RPS4X, RPS5, RPS6, RPS7, RPS9, RPSA, RSU1, RTN3, RTN4, RUVBL1, RUVBL2, SCP2, SCPEP1, SDC4, SDCBP, SDF4, SDHA, SELENBP1, SERPINE2, SET, SF3A1, SF3B1, SF3B2, SF3B3, SFPQ, SGTA, SHMT1, SHMT2, SIL1, SIRPA, SLC3A2, SMPD1, SNF8, SNRPA, SNRPD2, SNRPD3, SNRPE, SNRPN, SNX1, SNX2, SOD1, SOD2, SORBS1, SORD, SORT1, SPARC, SPP1, SPTAN1, SPTBN4, SRI, SRRT, SRSF1, ST13, ST3GAL6, STRAP, STX12, SYNGR1, TBCA, TBCD, TCEA1, TCN2, TCP1, TES, TF, TFG, TFRC, THBS1, THOP1, TIMP1, TIMP2, TPI1, TPM1, TPM3, TPM4, TRAPPC3, TRIM28, TRNT1, TSN, TSNAX, TUBA1C, TUBB2A, TUBB3, TWF2, TXN, TXNDC9, TYRP1, UBA1, UBE2D3, UBE2N, UBE2V1, UBE2V2, UCHL1, UCHL5, UGP2, USP14, USP5, VAPA, VBP1, VCP, VDAC1, VPS26A, VPS29, WBP2, WDR1, XPNPEP1, XPO1, XRCC5, YARS1, YBX1, YWHAB, YWHAE, YWHAZ
